Gene lists read by software from the paper's tables and supplementary files (Rummagene). Names were converted to human gene symbols, whatever the organism studied; row order is not kept.

Genes (810): A4GALT, AADAC, ABHD11, ABHD12, ABHD17C, ACAT1, ACSF2, ACVR1B, ADAM19, ADAM33, ADAT1, ADAT3, ADCY5, AGPAT5, AGTPBP1, AIF1, AIF1L, AIMP2, AK5, AKAP13, AKAP3, AKAP7, AKNA, ALDH2, ALDH8A1, ALG12, ALG1L2, ALKBH2, ANAPC5, ANGEL1, ANGEL2, ANKDD1A, ANKRD26, ANKRD36C, ANKRD42, ANTKMT, AP1G1, AP1M2, AP2A2, AP3S2, AP4M1, APBB3, ARAP2, ARHGAP20, ARHGAP21, ARHGAP31, ARHGAP44, ARHGDIB, ARID1A, ARL17A, ARL17B, ARL6IP4, ARNT, ARNT2, ARPC5, ASB1, ASCC3, ASPH, ASXL1, ATF6B, ATG12, ATP2A2, ATP6V1A, ATXN10, ATXN3, AVIL, AZIN1, B3GNT8, B4GALT5, B9D2, BACE2, BAHD1, BCAM, BCKDHA, BCL7B, BHMT2, BICRA, BICRAL, BIN1, BLK, BLTP3A, BMF, BRCA1, BRSK2, BTG3, C14orf180, C1D, C20orf204, C4B, C5, C9orf43, CA2, CABLES2, CACTIN, CAMK2G, CAPG, CAPN12, CARD8, CATSPERQ, CBR4, CCDC17, CCDC200, CCDC32, CCDC66, CCDC90B, CCT4, CD151, CD300C, CD3G, CD52, CD53, CDC42EP1, CEBPG, CELF4, CENPK, CENPP, CEP250, CEP72, CERS2, CES1, CFAP36, CHAF1A, CHD1L, CHD4, CHEK2, CHID1, CHPF2, CHST10, CHST14, CHST5, CHURC1, CIAO1, CIAO3, CIMAP1B, CITED2, CIZ1, CLEC10A, CMTR2, CNIH4, CNNM4, CNOT2, CNPY4, COL5A3, COPG2, COPS6, COX19, COX6B1, COX7A2L, CPPED1, CPT1C, CRACR2B, CREB3L4, CRIPTO, CRKL, CRTAC1, CRYBG2, CSAD, CSNK2B, CSTPP1, CTAGE8, CTC1, CTHRC1, CTSH, CTSK, CTSS, CYP2D6, DAAM1, DCAF13, DCAKD, DCLRE1B, DCSTAMP, DDAH2, DDX23, DDX24, DDX31, DEAF1, DEMA1, DENND5A, DEPTOR, DESI1, DIS3L, DISP2, DMAC2, DMGDH, DMPK, DMWD, DNAAF11, DNAH7, DNAJB5, DNAJC15, DND1, DOK6, DPEP2, DPEP3, DPP9, DPT, DR1, DRAM1, DRC4, DRD4, DSCAML1, DSCC1, DSP, DUS2, DUSP5, DYNC1LI1, DYNLL1, DYNLL2, EBNA1BP2, ECM2, EDN1, EEF1A2, EEF1AKMT3, EFNA1, EHD4, EIF1B, EIF2A, EIF3E, EIF4E2, ELK4, ELOVL7, ENOSF1, ENSA, ENTREP3, EPDR1, EPSTI1, ERCC8, ERICH4, ETV2, ETV6, EVA1A, EXOC2, EXOSC5, EXPH5, F5, FAM110A, FAM117B, FAM13A, FAM149B1, FAM174B, FAM184A, FAM227B, FAT1, FBXL16, FBXL18, FBXW10, FCER1A, FCGR2B, FCGR2C, FECH, FEM1A, FGGY, FHIP1B, FHIP2A, FHIT, FIBP, FMO5, FNDC1, FNTB, FOLR3, FPR2, FPR3, FRRS1L, FSTL1, FSTL4, FZD7, FZR1, GAR1, GAS1, GCHFR, GCOM1, GDF9, GET1, GFOD1, GHRL, GIN1, GJA4, GLE1, GLI4, GLS, GNG10, GORASP1, GPR135, GPR37, GPX2, GPX4, GRIK2, GSDMA, GSTA2, GTF2F2, GUCA1B, H2AZ1, H3-3B, H4C13, HACD1, HAGHL, HAL, HAUS6, HAVCR1, HEATR1, HEBP2, HEMK2, HERPUD2, HHIPL2, HLA-B, HLA-DMB, HLA-DOA, HLA-DPB1, HLA-DQA2, HLA-DQB1, HLA-DQB2, HLA-DRB1, HLA-DRB5, HNMT, HNRNPDL, HPGD, HSF1, HSPA1B, HSPA1L, ID1, IFI27L2, IFT52, IGFBP7, IL11RA, IL12A, IL18R1, IL33R, ILRUN, INTS4, IPO11, IRF3, IRF5, ISLR2, ITGAD, ITGAE, ITGB7, ITM2B, ITPA, ITPKA, IVD, JAML, JARID2, JMJD8, KANK2, KANSL1, KAT8, KBTBD7, KCNA6, KCNAB1, KCNC4, KCTD15, KDELR2, KDM5B, KIAA0040, KIAA0513, KLC1, KNSTRN, KRT86, KSR2, L3HYPDH, LAMTOR5, LBP, LCA5L, LEPROTL1, LILRA1, LILRA5, LIMD2, LIME1, LIN54, LINGO4, LMTK2, LPIN2, LRCH4, LRP3, LRRC37A, LRRC37A2, LSM7, LTK, LY6G5B, LYZ, LZTR1, MAD1L1, MAP2K1, MAP3K3, MAP3K5, MAP3K7CL, MAPK8IP1, MAPK9, MAPKBP1, MAPT, MARK1, MAST2, MBLAC1, MBP, MBTPS1, MCCC1, MCM3, MDK, MEAK7, MED15, MEPCE, METRN, METTL26, METTL27, MFAP3L, MFHAS1, MGA, MGME1, MIEF2, MKRN2, MLF2, MLLT11, MLX, MLXIPL, MMS22L, MNT, MORN3, MPO, MPZL2, MRFAP1, MROH8, MRPL18, MRPS31, MS4A6A, MSRB3, MTA3, MTF2, MTIF2, MTIF3, MTRF1L, MUC5B, MYOM1, NAGA, NAGLU, NAP1L1, NAPEPLD, NAPG, NAPSA, NATD1, NBR1, NCCRP1, NCLN, NDUFA2, NDUFA3, NDUFA9, NDUFAF1, NDUFB2, NECTIN2, NEK6, NEMP2, NEURL1B, NFATC1, NFATC3, NINJ2, NME5, NMT1, NOL4L, NPRL3, NUAK2, NUDT12, NUFIP2, NUP107, NUP133, NUP42, NUSAP1, OASL, OCIAD1, OSBP2, OSTF1, P4HTM, PACS1, PAPOLA, PAQR8, PARD3, PATL2, PCDHA10, PCDHA13, PCDHA5, PCDHA7, PCDHB10, PCDHB11, PCDHB12, PCDHB16, PCDHB7, PCGF3, PCMTD2, PCNT, PDCD6IP, PDE8B, PDIA6, PDP1, PDPK1, PEAK1, PEX14, PFKL, PGBD4, PGM5, PHF11, PHF21A, PHLPP1, PHOSPHO2, PI3, PID1, PIGB, PIGV, PIH1D1, PIK3R3, PILRA, PILRB, PIP4K2B, PKIA, PKNOX1, PLCB2, PLEK, PLEKHM1, PNPLA2, PNPO, POFUT4, POLE3, POLR1H, POLR2L, POLR3K, POM121, POP5, PPHLN1, PPIP5K2, PPP1R14A, PPP3CA, PPP6R2, PPWD1, PREP, PRKD3, PROCA1, PROK2, PROSER3, PRPF3, PRPSAP2, PRRC1, PRRC2A, PRSS36, PSD4, PSEN1, PSMB3, PSMB8, PSMB9, PSMD9, PSME3IP1, PSMG2, PSMG3, PYHIN1, RAB27A, RAB34, RAB40C, RAB6B, RAB6C, RASGRP3, RASSF4, RBBP5, RBM39, RCC2, RCE1, REEP5, RELCH, RETREG1, RFC4, RFWD3, RGL3, RHBDL1, RHPN1, RILPL1, RIMS3, RMP64, RNASE4, RND2, RNF114, RNF146, RNF167, RNF40, ROMO1, RPAP1, RPAP2, RPL37, RPLP2, RPRD1B, RPRD2, RPUSD1, RSL24D1, RUNX2, RXRA, SAA1, SAMHD1, SBNO1, SCAP, SCARA5, SCN2B, SECISBP2L, SELL, SEPHS2, SEPTIN7, SERTAD4, SESTD1, SETD9, SETDB2, SGCG, SGSH, SH3BGR, SH3GLB1, SHLD2, SHTN1, SIL1, SIPA1L1, SIPA1L2, SIRPB1, SIRPD, SIRPG, SIRT1, SKP1, SLC22A15, SLC27A2, SLC2A4RG, SLC30A5, SLC35F5, SLC39A10, SLC39A3, SLC44A2, SLC44A4, SLC47A1, SLC66A1, SLC6A6, SLC71A2, SMARCA4, SMARCD2, SMARCD3, SMC2, SMDT1, SMIM19, SNAPC1, SNAPC3, SNAPC5, SNRNP25, SNRPC, SNTB1, SNTG2, SOX18, SOX4, SOX8, SP4, SPAAR, SPATA31F1, SPMIP8, SPPL2B, SPRYD7, SPTBN5, SRA1, SRBD1, SRI, SRP54, SRPK1, ST6GALNAC2, STARD3NL, STK17B, STN1, STOML1, STX6, STX7, SWAP70, SYTL1, TADA2A, TAF2, TAF6, TALDO1, TANC1, TARBP1, TARS1, TARS3, TCAF2, TCF19, TCP1, TFG, THBS1, THBS3, THOC5, THSD4, TIMCC, TLDC2, TLE2, TMED4, TMEM106A, TMEM120B, TMEM143, TMEM14A, TMEM156, TMEM176B, TMEM204, TMEM216, TMEM231, TMEM270, TMEM40, TMEM45B, TMEM69, TMEM80, TMOD2, TMPRSS13, TNNI2, TNPO3, TOLLIP, TOMM70, TOX2, TP53RK, TPMT, TPP2, TRAPPC6A, TRDMT1, TRIM23, TRIM37, TRIM4, TRIM69, TRIM8, TRIOBP, TRIP11, TRUB1, TSFM, TSPAN10, TSPAN4, TTC39C, TTC9, TTC9C, TTI1, TUBG2, TVP23B, TXNDC15, TXNRD1, TYW1B, UBOX5, UCP2, UFSP1, UGCG, UPK1A, UQCC6, USP10, USP15, USP22, USP53, UTP18, VANGL1, VARS2, VASH1, VEGFB, VNN2, VPS28, VPS41, VSTM2L, VTA1, VTI1A, WDR24, WDR37, WDR48, WDR90, WFIKKN1, WNT3, XBP1, XPO6, YBEY, YME1L1, ZAR1, ZBTB20, ZBTB32, ZC2HC1A, ZC3H8, ZCWPW1, ZDHHC1, ZDHHC11, ZFAND3, ZFP41, ZFPM1, ZFR, ZIK1, ZKSCAN2, ZKSCAN5, ZMYND8, ZNF208, ZNF257, ZNF260, ZNF317, ZNF318, ZNF35, ZNF439, ZNF48, ZNF493, ZNF500, ZNF501, ZNF502, ZNF514, ZNF529, ZNF573, ZNF652, ZNF681, ZNF683, ZNF689, ZNF696, ZNF713, ZNF793, ZNF823, ZNF875, ZRANB1, ZSCAN16, ZSCAN21, ZSCAN23, ZSCAN31, ZYX
Column: Data_Sheet_1.xlsx-Table_S1-Unnamed_2
Caption: threshold (0.05/14929 = 3.35 × 10–6) and 1,147 genes with P value < 0.05 (**Supplementary Table S1**)  Click here for additional data file

Genes (2067): AAGAB, ABCA10, ABCA13, ABCA3, ABCA5, ABCA8, ABCB1, ABCC5, ABCD2, ABCD3, ABCE1, ABHD14A, ABHD17A, ABI1, ACADM, ACADSB, ACAP2, ACBD5, ACKR4, ACOT13, ACSL1, ACSL3, ACSL4, ACTR2, ACTR3, ACTR6, ACVR2A, ACVRL1, ADAM28, ADAM9, ADAMTS1, ADAMTS6, ADAT2, ADCY4, ADD3, ADGB, ADGRA3, ADGRF1, ADH7, ADIRF, ADRB1, ADSS2, AFF3, AGBL1, AGER, AGL, AGPAT5, AGPS, AGR2, AGTR2, AIM2, AK7, AK9, AKAP11, AKAP6, AKAP9, AKR1B1, AKR1C1, AKR1C3, AKT1, AKT2, ALDH18A1, ALDH1A1, ALDH1L2, ALDH7A1, ALG13, ALG6, ALKBH8, ALMS1, ALOX5AP, ALYREF, AMD1, AMPD1, ANGPTL4, ANKRD1, ANKRD18B, ANKRD22, ANKRD26, ANKRD28, ANKRD29, ANKRD36, ANKRD36B, ANKRD50, ANLN, ANO1, ANOS1, ANP32E, AOC3, AOX1, AP5M1, APAF1, APC, APOC1, APPBP2, ARAP2, ARB2A, ARF5, ARFGEF2, ARFIP1, ARHGAP11A, ARHGAP12, ARHGAP42, ARID4A, ARID4B, ARID5A, ARID5B, ARK2N, ARL13B, ARMC1, ARMC3, ARMC8, ARMCX3, ARPC1B, ARRB1, ARRB2, ARRDC2, ASCC3, ASPM, ASPN, ATAD1, ATAD2, ATF4, ATG2B, ATG4A, ATL2, ATL3, ATM, ATOSA, ATP11B, ATP11C, ATP13A3, ATP2B1, ATP2C1, ATP5F1A, ATP5MC1, ATP5MK, ATP6AP1, ATP6V0E1, ATP6V1A, ATP6V1C1, ATP6V1D, ATP6V1F, ATP8B4, ATPSCKMT, ATR, ATRAID, ATRX, ATXN7L1, AVPI1, AZIN1, B3GALNT2, B4GALT7, BAAT, BAZ1B, BAZ2B, BBX, BCAT1, BCHE, BCL2L15, BCL3, BCLAF1, BDP1, BGN, BICC1, BIRC2, BIRC3, BIRC6, BLTP1, BLTP3B, BLVRA, BLVRB, BMAL2, BMPR1A, BMS1, BNIP2, BOD1L1, BPIFA1, BPIFB1, BRCA1, BRK1, BRMS1L, BROX, BRWD1, BTAF1, BTBD2, BTBD6, BTNL9, BUB3, BZW1, C10orf67, C11orf58, C11orf71, C15orf61, C1D, C1GALT1C1, C1QB, C1QC, C1S, C1orf116, C1orf198, C1orf210, C21orf91, C6, C6orf118, C6orf132, C6orf62, C7orf25, CA2, CA4, CAAP1, CABCOCO1, CACNA2D1, CACNA2D2, CACNG4, CACYBP, CADPS2, CALD1, CALU, CAMK2N1, CAND1, CAPN7, CAPSL, CAPZA2, CARD19, CARHSP1, CASD1, CASKIN2, CASP12, CASP3, CASZ1, CAV1, CBLL1, CBR4, CBX7, CC2D2A, CCDC102B, CCDC112, CCDC138, CCDC14, CCDC146, CCDC170, CCDC171, CCDC18, CCDC181, CCDC186, CCDC190, CCDC191, CCDC25, CCDC30, CCDC39, CCDC47, CCDC80, CCDC81, CCDC82, CCDC88A, CCDC92, CCDC97, CCL21, CCL5, CCN5, CCNB1, CCND3, CCNL1, CCP110, CCT2, CCT5, CCT6A, CD109, CD151, CD163, CD24, CD2AP, CD33, CD34, CD3D, CD52, CD5L, CD68, CD69, CD81, CD8A, CDC34, CDC37L1, CDC40, CDC42BPA, CDC5L, CDH13, CDH2, CDH3, CDH5, CDHR3, CDK16, CDK2AP1, CDK5RAP2, CDK5RAP3, CEBPB, CEBPD, CEBPZ, CENPC, CENPF, CEP126, CEP128, CEP135, CEP152, CEP162, CEP192, CEP290, CEP295, CEP350, CEP43, CEP44, CEP57, CEP57L1, CEP63, CEP83, CEP97, CERT1, CETN3, CFAP206, CFAP210, CFAP263, CFAP299, CFAP300, CFAP43, CFAP44, CFAP47, CFAP53, CFAP54, CFAP57, CFAP69, CFAP70, CFAP91, CFB, CFH, CFHR3, CFI, CFLAR, CHD1, CHD2, CHD6, CHD8, CHD9, CHEK1, CHL1, CHMP2B, CHORDC1, CHPT1, CHST9, CHUK, CIP2A, CIRSR, CISH, CITED2, CKAP2, CKAP5, CKB, CKS1B, CKS2, CLASP2, CLCA2, CLCN3, CLDN18, CLDN7, CLEC2D, CLEC5A, CLHC1, CLIC1, CLIC5, CLIP4, CLK1, CLK4, CLMP, CLN6, CLN8, CLPX, CLTC, CLXN, CMAS, CMC2, CMTM3, CNOT10, CNOT6L, CNPPD1, CNTLN, CNTN3, CNTRL, COG2, COG6, COL14A1, COL1A1, COL3A1, COL5A2, COL6A3, COMMD6, COPB1, COPB2, CORO1A, COX5B, COX6A1, COX6B1, COX8A, CP, CPAP, CPB2, CPEB4, CPLANE1, CPNE2, CPSF2, CR2, CRBN, CREBZF, CRISPLD1, CRLF3, CROT, CRTAC1, CRTC2, CRTC3, CRYAB, CRYBG3, CSDE1, CSF3, CSNK1A1, CST3, CSTF3, CTR9, CTSS, CTSW, CUL4B, CUL5, CWC22, CWC27, CWF19L2, CWH43, CX3CL1, CX3CR1, CXCL10, CXCL13, CXCL9, CYB5R2, CYB5R3, CYGB, CYLD, CYP1B1, CYP24A1, CYP27A1, CYTIP, DAPK2, DARS1, DAW1, DCAKD, DCDC1, DCLK1, DCUN1D1, DDR2, DDT, DDX1, DDX10, DDX18, DDX21, DDX3X, DDX3Y, DDX42, DDX46, DDX5, DDX50, DDX60L, DEDD2, DEK, DENND2C, DENR, DEPP1, DEPTOR, DESI1, DEXI, DGUOK, DHX15, DHX36, DHX57, DHX9, DIO2, DIPK1B, DIS3, DIS3L, DLD, DLGAP5, DLL4, DMD, DMTF1, DNAAF1, DNAH10, DNAH11, DNAH12, DNAH14, DNAH3, DNAH5, DNAH6, DNAH7, DNAH9, DNAI3, DNAI4, DNAI7, DNAJB4, DNAJC10, DNAJC13, DNAJC15, DNAJC21, DNAJC3, DNASE1L3, DNM1L, DNPH1, DNTTIP2, DOC2B, DOCK10, DOCK11, DOCK6, DOCK7, DOK4, DOP1A, DORIP1, DPP7, DRC9, DSC3, DSG2, DSP, DST, DTHD1, DUSP7, DYNC1I2, DYNC1LI2, DYNC2H1, DYNLL2, DZIP1, DZIP3, ECHDC1, ECPAS, ECRG4, ECT2, EDEM3, EDN1, EEA1, EEIG2, EFCAB10, EFEMP2, EFHB, EFHC1, EFHC2, EHD2, EID1, EIF1AX, EIF1AY, EIF2AK2, EIF2AK3, EIF2S1, EIF3A, EIF3E, EIF3K, EIF4A2, EIF4G3, EIF5B, ELF1, ELF3, ELMOD2, ELOVL1, EMC2, EMD, EMP2, EMP3, ENG, ENKUR, ENOPH1, ENTREP1, EPAS1, EPHA3, EPHA4, EPHX1, EPRS1, ERAL1, ERAP2, ERCC6L2, ERG28, ERH, ERICH3, ERMARD, ESAM, ESCO1, ESF1, ESYT3, ETAA1, ETFDH, ETHE1, ETNK1, ETV5, EVI5, EWSR1, EXOC1, EXOC4, EXOC5, EXOSC4, F11, F5, FABP4, FADS3, FAM107A, FAM111A, FAM111B, FAM114A2, FAM162B, FAM167A, FAM167B, FAM169A, FAM177A1, FAM184A, FAM216B, FAM3C, FAM81B, FAM89B, FAM91A1, FANCI, FANCM, FANK1, FAP, FAR1, FASTKD1, FASTKD2, FAT1, FAT2, FAXDC2, FBN1, FBXL12, FBXL13, FBXL3, FBXO11, FBXO28, FBXO32, FBXO34, FBXW7, FCER1A, FCER1G, FCN3, FCRL5, FER, FFAR4, FGD6, FGF7, FGFBP2, FGFR1OP2, FGFR4, FGL2, FIGNL1, FKBP1A, FKBP3, FNBP1L, FNDC3A, FOCAD, FOLR1, FOXF1, FRA10AC1, FRK, FRMD6, FRMPD2, FRYL, FSD1L, FSTL1, FSTL3, FTSJ3, FUT8, FXR1, FXYD1, FXYD3, FYTTD1, FZD3, G0S2, G2E3, GABARAP, GABARAPL1, GABARAPL2, GABPA, GADD45A, GALNT1, GALNT13, GALNT3, GALNT7, GAPVD1, GART, GASK1B, GATA2, GATA6, GBE1, GBP3, GCC2, GCLC, GCLM, GDI1, GDPD3, GEN1, GFM1, GFM2, GFRA2, GGH, GGNBP2, GGTLC1, GIPC2, GIT1, GKN2, GLIPR2, GLMP, GLOD4, GLS, GMPR, GNA11, GNAI3, GNB2, GNG11, GNG5, GNL2, GNL3, GNLY, GNPAT, GOLGA4, GOLGB1, GOLIM4, GOLM1, GOLT1B, GOPC, GPAA1, GPER1, GPIHBP1, GPM6A, GPR146, GPR171, GPR87, GPSM2, GPX8, GRAMD2A, GRAP, GRIA1, GRINA, GRK5, GSK3A, GSKIP, GSTM1, GSTM5, GTF2A2, GTF2H3, GTF2I, GTF3C3, GTPBP4, GYPC, H1-4, H2AC6, H2BC12, H3C1, H3C11, H4C13, H4C14, H4C15, H4C3, H4C4, H4C5, H4C6, HAS2, HAUS2, HAUS3, HAUS6, HBB, HBEGF, HBP1, HBS1L, HCAR1, HCLS1, HDAC2, HEATR1, HEBP1, HECTD1, HELLS, HEPH, HERC4, HEY1, HGF, HHLA2, HIBCH, HIF1A, HIF3A, HIGD1B, HIGD2A, HINT2, HINT3, HIPK3, HLA-DMA, HLA-DPB1, HLA-DRB5, HLTF, HMCN1, HMGB3, HMGCS2, HMGN5, HMOX1, HNF1B, HNRNPA1, HNRNPA2B1, HNRNPH1, HNRNPH3, HNRNPM, HNRNPR, HNRNPU, HOOK1, HOOK3, HOXA2, HOXA4, HOXA6, HPCAL1, HS2ST1, HSD17B4, HSD17B6, HSP90AA1, HSP90B1, HSPA13, HSPA4, HSPA4L, HSPA9, HSPB1, HSPD1, HSPH1, HTATSF1, HTR2A, HYAL1, HYAL2, HYI, IARS1, IARS2, IBTK, ICAM1, ICAM2, ICE1, ID1, ID2, IDH1, IDH3G, IDO1, IER3, IFI27, IFI27L2, IFI6, IFITM1, IFITM3, IFNAR1, IFRD1, IFT172, IFT38, IFT56, IFT74, IFT80, IFT81, IFT88, IGF1, IGFBP7, IGIP, IK, IL13RA2, IL2RB, IL2RG, IL32, IL6, IMPA1, INF2, INPP4B, INSIG2, INTS10, INTS13, INTS2, INTS8, IPO11, IPO8, IQGAP2, IQUB, IRAG2, IREB2, ISLR, ITGA2, ITGA4, ITGAV, ITGB1, ITGB8, ITLN2, ITPR2, IVNS1ABP, IWS1, JAK2, JAM2, JMJD1C, JMJD8, JRKL, JUNB, JUND, KATNAL1, KCNIP1, KCNK3, KCNMB4, KDM4C, KDM5A, KDM5B, KDM5D, KGD4, KIAA0040, KIAA0232, KIAA0825, KIAA1191, KIAA1586, KIDINS220, KIF11, KIF16B, KIF20B, KIF21A, KIF23, KIF2A, KIF3A, KIFBP, KIN, KIT, KITLG, KL, KLF15, KLHDC3, KLHDC8B, KLHL13, KLHL2, KLHL4, KLHL8, KMT5B, KNOP1, KNTC1, KPNB1, KRAS, KRT15, KRT5, KRT6A, KTN1, L3MBTL3, LACC1, LAMA2, LAMTOR1, LARS1, LBH, LBR, LCA5, LCN2, LDAH, LDB1, LDHB, LEO1, LGALS1, LGI3, LGSN, LHFPL6, LMAN2, LMBRD2, LMNB1, LMNTD1, LRCH2, LRP10, LRP12, LRP4, LRPPRC, LRRC17, LRRC32, LRRC36, LRRFIP1, LRRIQ1, LRRN3, LRRN4, LSM12, LSM14A, LSM3, LSM8, LST1, LTBP1, LTF, LTN1, LTV1, LUC7L3, LY96, LYAR, LZIC, MACC1, MAD2L1, MAD2L1BP, MAGT1, MAK16, MALSU1, MAN1A2, MANBAL, MAP1B, MAP3K11, MAP3K19, MAP4K2, MAPK3, MAPK4, MAPK6, MAPRE1, MAT2B, MATN2, MATR3, MCM6, MCTP1, MDH1, MDH1B, MDM2, MDN1, ME2, MEA1, MECOM, MED17, MED4, MED6, MELK, MERTK, MET, METAP2, METTL5, MFAP1, MFN1, MFNG, MGAT3, MGST1, MIA2, MIA3, MIB1, MICA, MICU2, MID1IP1, MIEN1, MIER1, MIOS, MIS18BP1, MKKS, MKLN1, MKNK2, MLF1, MLX, MMP1, MMP10, MMP13, MMP16, MMP7, MMRN1, MMS22L, MNS1, MOB1A, MON2, MORC3, MORF4L2, MPDZ, MPHOSPH10, MPHOSPH6, MPHOSPH8, MPHOSPH9, MPP3, MPV17, MRC1, MRE11, MRFAP1, MRI1, MROH9, MRPL1, MRPL17, MRPL20, MRPL21, MRPL28, MRPL3, MRPL34, MRPL36, MRPL37, MRPL40, MRPL53, MRPS10, MRPS11, MRPS18A, MS4A15, MS4A8, MSANTD4, MSH2, MSH6, MSLN, MSMB, MT1A, MT1E, MT1F, MT1G, MT1H, MT1M, MT1X, MT2A, MTBP, MTCH1, MTF2, MTHFD1, MTHFD2, MTIF2, MTM1, MTMR6, MTREX, MTSS2, MUC5B, MXRA7, MYADM, MYCBP2, MYD88, MYEF2, MYG1, MYH11, MYL12B, MYNN, MYO1E, MYO5A, MYO5C, MYO6, MYOZ1, MYRF, MYSM1, MZT2A, N4BP2, NAA15, NAA35, NAA50, NADK2, NAP1L1, NAP1L2, NAPG, NAPSA, NARS1, NBEA, NBN, NCAPG, NCAPG2, NCBP2, NCKAP1, NCKAP5, NDRG1, NDRG2, NDRG3, NDRG4, NDST1, NDUFA2, NDUFA3, NDUFA5, NDUFA6, NDUFAF3, NDUFB11, NDUFS1, NDUFS7, NECAB1, NECTIN2, NEDD1, NEK1, NEK10, NEK11, NEK5, NELFB, NELL2, NEMF, NET1, NEXN, NFXL1, NFYB, NGLY1, NIBAN1, NIN, NINJ1, NIPBL, NKTR, NMD3, NME4, NME7, NMUR1, NNT, NOAZFP, NOC3L, NOL8, NOP10, NOP58, NOTCH1, NPAT, NPEPPS, NPM1, NPR1, NR1D2, NRDC, NRG3, NRIP1, NRM, NRN1, NRP2, NSD3, NSF, NSRP1, NT5E, NTS, NUCB2, NUCLEOLIN, NUDCD1, NUDT12, NUDT9, NUF2, NUP107, NUP205, NUP37, NUPR1, NXF3, NXN, NXPE3, OARD1, OAT, OAZ1, OBI1, ODAD2, ODAD4, ODF2L, ODR4, OLFM2, OLR1, OMA1, OPA1, OR5P2, ORMDL2, OSBPL3, OSBPL8, OTUB1, OTUD3, OXCT1, OXR1, P3H2, PAFAH1B1, PALS1, PANK2, PAPSS1, PARG, PARP11, PARP12, PARP14, PARP9, PBRM1, PCLAF, PCM1, PCNX4, PCTP, PDCD10, PDCD4, PDE1A, PDE3B, PDGFA, PDGFC, PDGFD, PDGFRA, PDIA6, PDK1, PDLIM2, PDLIM5, PDS5B, PEA15, PEBP1, PEBP4, PEF1, PEMT, PEX10, PEX11B, PFN1, PGAP2, PGGT1B, PGM2L1, PGM3, PGP, PHAX, PHF14, PHF2, PHF20L1, PHF3, PHF6, PHIP, PHKB, PHTF1, PHYHD1, PI15, PI4K2B, PIAS2, PIBF1, PIGN, PIGQ, PIGS, PIH1D2, PIK3CA, PIK3CB, PIKFYVE, PILRA, PIM1, PITPNB, PJA2, PKDCC, PKN2, PKNOX2, PKP2, PLA1A, PLA2G15, PLA2G1B, PLA2G2A, PLA2G4F, PLA2G5, PLA2G7, PLCB4, PLEKHA5, PLEKHG7, PLEKHS1, PLLP, PLOD2, PLRG1, PLS1, PNISR, PNN, PNPLA2, PNPLA8, PNPT1, PNRC2, POF1B, POGLUT1, POGLUT2, POLA1, POLD4, POLK, POLR1C, POLR1H, POLR2B, POLR2H, POLR2L, POMP, POPDC1, POSTN, PPAT, PPFIA2, PPIC, PPID, PPIG, PPIL4, PPIP5K2, PPM1B, PPP1R11, PPP1R12A, PPP1R14A, PPP1R14C, PPP1R15A, PPP4R2, PPP4R3B, PPWD1, PRDX3, PREPL, PRKAA1, PRKAR2B, PRKCZ, PRKDC, PRMT9, PROM1, PROS1, PRP4K, PRPF18, PRPF38B, PRPF39, PRPF40A, PRR15L, PRSS8, PRUNE2, PRXL2A, PRXL2C, PSAT1, PSD3, PSENEN, PSIP1, PSMB6, PSMC5, PSMC6, PSMD1, PSMD14, PSMD8, PSMG2, PSTPIP2, PTBP2, PTCD2, PTCH2, PTGFRN, PTGR1, PTPN11, PTPN13, PTPRC, PTPRZ1, PTS, PUM3, PUS10, PUS7L, PWP1, PXDC1, PXMP2, PXMP4, PXN, PYCARD, PYROXD1, QNG1, R3HCC1L, RAB17, RAB18, RAB1A, RAB1B, RAB20, RAB27A, RAB35, RAB3GAP1, RAB5C, RAB7A, RABEP1, RABGEF1, RABGGTB, RAD17, RAD21, RAD50, RAD51AP1, RADX, RAI14, RALGPS2, RAMP2, RAMP3, RANBP2, RANBP6, RAP1GAP, RAP1GDS1, RAPGEF6, RASA1, RASSF6, RASSF9, RB1CC1, RBAK, RBCK1, RBM12B, RBM25, RBM34, RBM39, RBM41, RBMS2, RBP4, RBPJ, RCHY1, RCN1, RCN2, RDX, RECQL, REEP3, RELCH, REP15, REV3L, RFC1, RFLNB, RGCC, RGL2, RGS1, RGS16, RGS22, RGS5, RGS9, RHBDF1, RHOF, RHOG, RHOQ, RIC1, RIF1, RIOK1, RIOK2, RIOK3, RIPOR1, RLIM, RMI1, RNASEL, RND1, RNF122, RNF128, RNF19A, RNF20, RNF26, RNF6, RNMT, RNPEPL1, RO60, ROBO4, ROCK1, ROCK2, ROMO1, RP1, RPAP3, RPE, RPF2, RPGR, RPGRIP1L, RPL10, RPL18A, RPL22, RPL23A, RPL31, RPL36, RPL41, RPL8, RPLP0, RPLP2, RPRD1A, RPS13, RPS14, RPS19, RPS25, RPS28, RPS4Y1, RPS5, RPS6KA3, RRAS, RRBP1, RRM1, RRM2B, RSBN1L, RSF1, RSL24D1, RSPH1, RSPH4A, RSPO3, RSRC1, RTKN2, RXFP1, S100A12, S100A16, S100A3, S100A8, S100A9, S1PR1, SAA1, SAA2, SACK1B, SACM1L, SACS, SAMD9, SAMSN1, SANBR, SART3, SAXO2, SAXO6, SBNO1, SCAF11, SCAPER, SCYL1, SDAD1, SDHC, SEC14L4, SEC23IP, SEC62, SEC63, SECTM1, SEL1L, SELENBP1, SELENON, SELPLG, SEMA3A, SEMA3C, SEMA5A, SENP5, SENP6, SENP7, SERBP1, SERPINB13, SERPINB3, SERPINB5, SERPINE2, SERPINI1, SERPINI2, SERTM1, SESN1, SESN3, SESTD1, SETDB2, SETX, SF3B5, SFRP4, SFTA2, SGCA, SH2D1B, SH2D3C, SHB, SHISA3, SHOC2, SHPRH, SIGIRR, SIGMAR1, SIPA1L3, SKI, SKIC3, SKIL, SLAIN1, SLAMF7, SLC16A7, SLC18B1, SLC19A2, SLC19A3, SLC1A3, SLC25A11, SLC25A6, SLC26A9, SLC27A2, SLC33A1, SLC35A1, SLC35A3, SLC35D1, SLC36A4, SLC38A11, SLC39A10, SLC39A13, SLC46A2, SLC49A4, SLC4A1AP, SLC4A7, SLC5A9, SLC61A1, SLC6A4, SLC8A1, SLC9A1, SLCO1A2, SLCO1B3, SLCO2A1, SLCO4A1, SLFN12, SLITRK6, SLK, SLMAP, SLTM, SLU7, SMAD6, SMARCA1, SMARCA5, SMARCAD1, SMC2, SMC3, SMC4, SMC5, SMC6, SMCHD1, SMCO4, SMG1, SMIM8, SNRPA, SNRPA1, SNRPB, SNRPG, SNTN, SNW1, SNX13, SNX16, SNX4, SOCS3, SOCS6, SOSTDC1, SPAG17, SPAG6, SPARCL1, SPART, SPATA17, SPATA18, SPDL1, SPEF2, SPI1, SPOCK2, SPOP, SPP1, SPRED2, SPRING1, SPRY4, SPRYD4, SPTLC1, SREK1, SRPK2, SRSF10, SRSF4, SRSF5, SSB, SSR1, SSX2IP, ST6GALNAC2, ST6GALNAC5, ST6GALNAC6, ST8SIA4, ST8SIA6, STAG1, STAG2, STARD10, STARD3, STARD4, STC1, STEAP2, STK26, STK33, STK4, STOML3, STOX1, STRADB, STRBP, STRN3, STT3B, STX11, STX7, STXBP1, STXBP3, STXBP6, SUCLA2, SUCLG2, SUCO, SUGT1, SULF1, SULT1A2, SULT1C4, SUMF2, SUPT16H, SUSD2, SVBP, SYAP1, SYF2, SYNE1, SYNE2, SYNPO2, SYT15, SYTL2, TAF13, TAF15, TAF1A, TAF7, TAOK1, TARBP1, TARP, TARS1, TAS2R13, TAS2R19, TAS2R20, TAS2R31, TAS2R45, TASOR, TASOR2, TASP1, TAX1BP1, TBC1D2, TBC1D23, TBC1D32, TBC1D8B, TBCA, TBK1, TBL1XR1, TBX4, TCEA1, TCF21, TCP1, TDO2, TECR, TENT5C, TEX9, TFAM, TFE3, TFRC, TGFBR1, TGM2, THADA, THBS2, THOC1, THOC2, THOC6, THRA, THUMPD1, THUMPD3, TIA1, TIE1, TIGAR, TIGD2, TIMP3, TLR1, TLR2, TM9SF3, TMA16, TMA7, TMED4, TMEM100, TMEM115, TMEM116, TMEM125, TMEM130, TMEM140, TMEM141, TMEM147, TMEM14C, TMEM156, TMEM160, TMEM167A, TMEM168, TMEM170A, TMEM178A, TMEM179B, TMEM204, TMEM222, TMEM223, TMEM232, TMEM243, TMEM248, TMEM255A, TMEM258, TMEM37, TMEM45A, TMEM50A, TMEM53, TMEM67, TMEM87B, TMEM88, TMEM9B, TMF1, TMPRSS4, TMSB10, TMX3, TNFAIP1, TNFRSF12A, TNFRSF19, TNKS2, TNNC1, TNS1, TOGARAM1, TOMM22, TOMM70, TOP2A, TOP2B, TOPBP1, TOPORS, TOR1AIP2, TP53BP1, TP63, TPP2, TPPP3, TPR, TPST2, TRAF5, TRAM1, TRAPPC11, TRAPPC6B, TRAPPC8, TREM1, TREM2, TRERF1, TRIB1, TRIM2, TRIM22, TRIM23, TRIM59, TRIP11, TRIP12, TRNT1, TRPS1, TRUB1, TSHZ2, TSLIG3A, TSN, TSPAN15, TSPAN18, TSPAN3, TSPAN4, TSPO, TSR1, TST, TTC14, TTC21B, TTC29, TTC3, TTC39B, TTF1, TTK, TUBB4B, TUBG1, TUBG2, TUT7, TXNL4A, TXNRD1, TYROBP, TYW3, U2SURP, UACA, UBA3, UBA5, UBA6, UBE2L3, UBE2R2, UBE2V2, UBE2W, UBE3A, UBL5, UBLCP1, UBR5, UBXN4, UCHL5, UCP2, UFC1, UFL1, UGGT1, UGGT2, UGP2, UHMK1, ULK4, UNC13D, UPF2, UPF3B, UQCC2, UQCR10, USO1, USP1, USP15, USP16, USP33, USP34, USP47, USP48, USP53, USP7, USP8, USP9X, USP9Y, USPL1, UTP14A, UTP20, UTP3, UTP6, UTRN, UTY, UXT, VAMP2, VCAM1, VCAN, VEGFA, VEZT, VIPR1, VKORC1, VPS13A, VPS13B, VPS13C, VPS28, VPS41, VPS4B, VPS50, VPS54, VRK1, VSIG1, VSIG2, VTCN1, VWA3B, WAPL, WASHC4, WBP4, WDHD1, WDR11, WDR12, WDR19, WDR3, WDR35, WDR36, WDR43, WDR48, WDR49, WDR75, WEE1, WFS1, WIF1, WNT7A, WRN, XCL1, XPC, XPO1, XRCC1, XRCC4, XRCC5, XRN1, XRN2, YJU2B, YME1L1, YTHDC1, ZBBX, ZBTB1, ZBTB38, ZBTB41, ZC3H11A, ZC3H13, ZDBF2, ZDHHC3, ZFAND2A, ZFC3H1, ZFP36, ZFP62, ZFY, ZFYVE16, ZGRF1, ZMYM1, ZMYND11, ZNF10, ZNF106, ZNF112, ZNF117, ZNF14, ZNF146, ZNF160, ZNF180, ZNF214, ZNF215, ZNF224, ZNF23, ZNF260, ZNF267, ZNF28, ZNF283, ZNF292, ZNF302, ZNF320, ZNF322, ZNF33A, ZNF33B, ZNF350, ZNF362, ZNF385D, ZNF407, ZNF420, ZNF440, ZNF441, ZNF443, ZNF451, ZNF468, ZNF470, ZNF507, ZNF512, ZNF518A, ZNF594, ZNF615, ZNF616, ZNF638, ZNF654, ZNF670, ZNF676, ZNF700, ZNF701, ZNF709, ZNF711, ZNF721, ZNF761, ZNF770, ZNF776, ZNF780A, ZNF780B, ZNF790, ZNF799, ZNF808, ZNF813, ZNF83, ZNF836, ZNF841, ZNF844, ZNF845, ZNF91, ZNHIT6, ZRANB1, ZRANB2, ZSCAN29, ZSWIM1, ZW10
Column: Data_Sheet_1.xlsx-Table_S4-Table_S4_Differently_expressed_genes_identified_by_mRNA_expression_profiles_of_IPF
Caption: threshold (0.05/14929 = 3.35 × 10–6) and 1,147 genes with P value < 0.05 (**Supplementary Table S1**)  Click here for additional data file

Genes (20): ARNT, CENPK, CENPP, COPS6, DCAF13, DYNC1LI1, DYNLL1, DYNLL2, EDN1, F5, FBXW10, FPR2, GNG10, H2AZ1, POLR2L, RAB6B, RBBP5, RXRA, SIRT1, THBS1
Column: Data_Sheet_1.xlsx-Table_S8-Table_S8_The_top_20_hub_genes_detected_by_12_different_algorithms_in_cytoHubba_plugin
Caption: threshold (0.05/14929 = 3.35 × 10–6) and 1,147 genes with P value < 0.05 (**Supplementary Table S1**)  Click here for additional data file

Genes (20): CENPK, CENPP, COPS6, DCAF13, DYNC1LI1, DYNLL1, F5, FBXW10, FPR2, GNG10, GORASP1, H2AZ1, HLA-DPB1, NUP133, POLR2L, RAB6B, RBBP5, RXRA, TCP1, THBS1
Column: Data_Sheet_1.xlsx-Table_S8-Unnamed_1
Caption: threshold (0.05/14929 = 3.35 × 10–6) and 1,147 genes with P value < 0.05 (**Supplementary Table S1**)  Click here for additional data file

Genes (20): B9D2, CENPK, CENPP, COPS6, DYNC1LI1, DYNLL1, DYNLL2, H2AZ1, HLA-DPB1, HLA-DQA2, HLA-DQB1, HLA-DQB2, HLA-DRB1, HLA-DRB5, MAD1L1, NUP107, NUP133, POLR2L, RBBP5, RXRA
Column: Data_Sheet_1.xlsx-Table_S8-Unnamed_2
Caption: threshold (0.05/14929 = 3.35 × 10–6) and 1,147 genes with P value < 0.05 (**Supplementary Table S1**)  Click here for additional data file

Genes (20): AP3S2, AP4M1, DIS3L, FEM1A, FSTL1, HEBP2, IGFBP7, NDUFA2, NDUFA9, NDUFB2, PRPF3, RAB34, RAB40C, RCC2, TFG, TRIM4, TRIM69, TUBG2, UBOX5, VEGFB
Column: Data_Sheet_1.xlsx-Table_S8-Unnamed_3
Caption: threshold (0.05/14929 = 3.35 × 10–6) and 1,147 genes with P value < 0.05 (**Supplementary Table S1**)  Click here for additional data file

Genes (20): ANAPC5, DYNC1LI1, DYNLL1, DYNLL2, FBXW10, FZR1, GTF2F2, H2AZ1, HLA-B, HLA-DPB1, HLA-DQA2, HLA-DQB1, HLA-DQB2, HLA-DRB1, HLA-DRB5, NUP107, NUP133, POLR2L, SKP1, TAF6
Column: Data_Sheet_1.xlsx-Table_S8-Unnamed_4
Caption: threshold (0.05/14929 = 3.35 × 10–6) and 1,147 genes with P value < 0.05 (**Supplementary Table S1**)  Click here for additional data file

Genes (20): ASB1, FBXL16, FBXL18, FBXW10, HLA-DMB, HLA-DOA, INTS4, KBTBD7, MAD1L1, RCC2, RNF114, RPAP2, RPRD1B, RPRD2, TRIM37, TRIM4, TRIM69, TRIM8, UBOX5, ZC3H8
Column: Data_Sheet_1.xlsx-Table_S8-Unnamed_5
Caption: threshold (0.05/14929 = 3.35 × 10–6) and 1,147 genes with P value < 0.05 (**Supplementary Table S1**)  Click here for additional data file

Genes (20): ARID1A, B9D2, CENPK, CENPP, DYNC1LI1, DYNLL1, DYNLL2, GNG10, GORASP1, H2AZ1, HSPA1B, HSPA1L, MAD1L1, NUP107, NUP133, RCC2, RXRA, SMARCA4, TRAPPC6A, TUBG2
Column: Data_Sheet_1.xlsx-Table_S8-Unnamed_6
Caption: threshold (0.05/14929 = 3.35 × 10–6) and 1,147 genes with P value < 0.05 (**Supplementary Table S1**)  Click here for additional data file

Genes (20): B9D2, CENPP, DYNC1LI1, DYNLL1, DYNLL2, HLA-B, HLA-DMB, HLA-DOA, HLA-DPB1, HLA-DQA2, HLA-DQB1, HLA-DQB2, HLA-DRB1, HLA-DRB5, IRF3, IRF5, KLC1, NUP107, NUP133, OASL
Column: Data_Sheet_1.xlsx-Table_S8-Unnamed_7
Caption: threshold (0.05/14929 = 3.35 × 10–6) and 1,147 genes with P value < 0.05 (**Supplementary Table S1**)  Click here for additional data file

Genes (21): ANAPC5, ASB1, DYNLL1, FBXL16, FBXL18, FBXW10, FZR1, HLA-DPB1, HLA-DQA2, HLA-DQB1, HLA-DQB2, HLA-DRB1, HLA-DRB5, KBTBD7, MCC, RNF114, SKP1, TRIM37, TRIM4, TRIM69, UBOX5
Column: Data_Sheet_1.xlsx-Table_S8-Unnamed_8
Caption: threshold (0.05/14929 = 3.35 × 10–6) and 1,147 genes with P value < 0.05 (**Supplementary Table S1**)  Click here for additional data file

Genes (20): ANAPC5, ASB1, B9D2, DYNC1LI1, DYNLL1, DYNLL2, FZR1, GTF2F2, HLA-B, HLA-DPB1, HLA-DQA2, HLA-DQB1, HLA-DQB2, HLA-DRB1, HLA-DRB5, NUP107, NUP133, POLR2L, SKP1, TAF6
Column: Data_Sheet_1.xlsx-Table_S8-Unnamed_9
Caption: threshold (0.05/14929 = 3.35 × 10–6) and 1,147 genes with P value < 0.05 (**Supplementary Table S1**)  Click here for additional data file

Genes (20): B9D2, CENPK, CENPP, DYNC1LI1, DYNLL1, DYNLL2, H2AZ1, HLA-DPB1, HLA-DQA2, HLA-DQB1, HLA-DQB2, HLA-DRB1, HLA-DRB5, MAD1L1, NUP107, NUP133, POLR2L, RBBP5, RCC2, RXRA
Column: Data_Sheet_1.xlsx-Table_S8-Unnamed_10
Caption: threshold (0.05/14929 = 3.35 × 10–6) and 1,147 genes with P value < 0.05 (**Supplementary Table S1**)  Click here for additional data file

Genes (20): CENPK, CENPP, CTSH, CTSS, DCAF13, DYNC1LI1, DYNLL1, DYNLL2, H2AZ1, HLA-DQA2, HLA-DQB1, HLA-DQB2, HLA-DRB5, IRF3, IRF5, LYZ, POLR2L, PSMB8, RBBP5, RXRA
Column: Data_Sheet_1.xlsx-Table_S8-Unnamed_11
Caption: threshold (0.05/14929 = 3.35 × 10–6) and 1,147 genes with P value < 0.05 (**Supplementary Table S1**)  Click here for additional data file

Genes (16): BAHD1, BRSK2, DEPTOR, DND1, DSP, FAM13A, GCHFR, KANSL1, LRRC37A, LRRC37A2, MAPT, MUC5B, PLEKHM1, TOLLIP, WNT3, ZNF514
Column: fgene-11-604324.nxml--Gene
Caption: 10–9 for lung tissue. The top 30 genes identified by TWAS are summarized in **Table 1**  Top 30 genes identified by TWAS for IPFDSPMUC5BTOLLIPDND1P1CRHR1-IT1MAPTRP11-259G18.2RP11-707O23.5RP11-259G18.3LRRC37A4PKANSL1-AS1RP11-259G18.1KIAA1267LRRC37A2WNT3DND1PLEKHM1FAM215BRP11-158M2.5FAM13ALRRC37ADEPTORRP11-760H22.2BAHD1BRSK2RP11-798G7.5GCHFRRP11-64K12.8ZNF514

Paper: PMC7758323
